Paper: PMC9206324 (part 2 of 2)
Source: Rummagene, which extracts columns of genes from supplementary tables. Genes are given as human symbols even where the study used another organism, and not in the table's order.

Column: 12943_2022_1597_MOESM10_ESM.xlsx-All_Clusters_GeneList-Endothelial_cells; 12943_2022_1597_MOESM10_ESM.xlsx-Endothelial_Clusters_GeneList-Endothelial_cells
Genes (100): VWF, NDRG1, EHD4, RAMP2, TSPAN7, SPTBN1, RNASE1, HLA-DRA, FAM110D, CTNNAL1, PDLIM1, NCOA7, NOSTRIN, IGFBP4, KLF4, JAM2, MGP, NPDC1, IL33, GSN, ETS2, PTPRB, PKP4, TPD52L1, A2M, ZFP36, TSHZ2, THBD, EGFL7, AQP1, HEG1, CD59, CCL14, PLVAP, LEPR, ADIRF, RAMP3, IGFBP7, SPARCL1, ITM2A, WWTR1, SLC2A3, IL1R1, C11orf96, PCDH17, ITGA6, SH3BP5, CAVIN2, ACKR1, IFITM3, SELE, GNG11, KLF2, ADGRL4, PLAT, CLU, FKBP1A, PECAM1, HLA-DRB1, ECSCR, EMP1, SOX18, SLCO2A1, SOCS3, NNMT, IL6ST, CALCRL, CD93, ELK3, IFI27, TGFBR2, ID3, SELP, FLT1, CAVIN1, YBX3, LIFR, ENG, TM4SF1, PRCP, VWA1, ABCG2, NUAK1, CCDC85B, HLA-E, VIM, CNN3, TCF4, HSPG2, PIK3C2A, FOS, TGFBR3, CLEC14A, EMCN, LMCD1, CD74, BMPR2, APP, SPRY1, GPM6A

Column: 12943_2022_1597_MOESM10_ESM.xlsx-All_Clusters_GeneList-Unnamed_13; 12943_2022_1597_MOESM10_ESM.xlsx-Endothelial_Clusters_GeneList-Unnamed_1
Genes (100): IFI27, TSC22D1, SOX18, NOSTRIN, ENG, ADGRF5, NOTCH4, CALCRL, EPAS1, C11orf96, SEC14L1, ADGRL4, TGFBR2, TMEM88, STOM, THBD, GJA1, VAMP5, KLF2, CLEC14A, LMCD1, LEPR, APP, HSPG2, VWA1, OSBPL1A, IFITM3, IGFBP4, RDX, AQP1, A2M, CTNNAL1, EMCN, RAMP3, GNG11, DLC1, PTPRB, PODXL, ARHGAP29, ROBO4, SPARC, LIFR, COL4A1, CD93, SOCS3, NFIB, SPRY1, ETS2, WWTR1, CLDN5, ELK3, SH3BP5, PLVAP, EMP1, VWF, PLPP3, LDB2, CAV1, FAM110D, ITGA6, NCOA7, TM4SF18, CD34, CD74, TCF4, PRSS23, IGFBP7, EGFL7, NRP1, MGP, ENPP2, ID3, TM4SF1, CCDC85B, SELE, NHERF2, GSN, INSR, ESAM, VIM, TNFSF10, CAVIN2, SLCO2A1, RNASE1, SPARCL1, HLA-E, KDR, ABCG2, COL15A1, PALMD, FLT1, ZFP36, FAM167B, EHD4, RFLNB, SLC2A3, RAMP2, UACA, SPTBN1, TIMP3

Column: 12943_2022_1597_MOESM10_ESM.xlsx-All_Clusters_GeneList-Unnamed_14; 12943_2022_1597_MOESM10_ESM.xlsx-Endothelial_Clusters_GeneList-Unnamed_2
Genes (100): MEF2C, TIMP3, GSN, IVNS1ABP, IGFBP7, KDR, MLEC, SPRY1, EGFL7, ANGPT2, HSPG2, OSBPL1A, ABCG2, PPFIBP1, ITGA6, CD34, PTPRB, IFI27, FAM167B, GNG11, NHERF2, AQP1, ID3, UBE2J1, CALCRL, EXOC3L2, SPARC, PTPRG, ADGRF5, NOSTRIN, ITIH5, TSC22D1, SPTBN1, STC1, ITGA1, LIMCH1, SOX18, PODXL, SLCO2A1, GIMAP7, HES1, TM4SF18, GJA1, MGP, CYYR1, LIFR, APOLD1, SOCS3, RFLNB, ETS1, DLC1, VWA1, HLA-E, VWF, IFITM3, ADGRL4, PRSS23, CLEC14A, RAMP2, ESM1, RDX, RAMP3, PLK2, FLT1, IGFBP4, UACA, CD93, TMEM204, TCF4, ETS2, TXNIP, EPAS1, EDNRB, APP, PLPP3, NRP1, ARHGAP18, ARHGAP29, BTNL9, A2M, ESAM, NFIB, ENG, LMO2, NOTCH4, EHD4, RGCC, PLVAP, SEC14L1, PLPP1, INSR, EMCN, PDGFD, CNN3, TGFBR2, CAV1, C11orf96, SPARCL1, COL4A1, NOX5

Column: 12943_2022_1597_MOESM10_ESM.xlsx-All_Clusters_GeneList-Unnamed_15; 12943_2022_1597_MOESM10_ESM.xlsx-Endothelial_Clusters_GeneList-Unnamed_3
Genes (100): ADAMTS1, DLL4, RAPGEF5, EGFL7, TM4SF1, BST2, EFNB2, IFI27, PLLP, TIMP3, ADGRF5, IFITM2, SRP14, GAS6, CD34, PLPP1, KCNJ2, FN1, JAG2, PPA1, NOTCH4, VIM, DEPP1, EPAS1, FAM107A, CAV1, YBX3, CDC42BPA, LIFR, ARRDC3, GJA5, EMCN, SPTBN1, ESAM, TAGLN2, LEPR, A2M, ARL15, MECOM, SCIN, RAMP2, HLA-E, PIK3R3, GNG11, ADAM15, EMP1, MMRN2, RNASE1, PALMD, NHERF2, PODXL, FLT1, LTBP4, UTRN, HEG1, CD93, CLDN5, APP, CRIP2, C2CD4B, SPARCL1, FBLN5, ENPP2, ECSCR, IGFBP3, INSR, AQP1, IFITM3, SOX18, BCAM, CLU, LMO2, ICAM2, KCTD12, PTPRB, KLF2, SEMA3G, JAG1, NPDC1, ADGRL4, SYNPO, CDH5, MAP4, SOCS3, PECAM1, EXOC6, IGFBP7, SERPINE2, CLEC14A, PCSK5, SOX17, UACA, HYAL2, ID1, NPR3, SPTAN1, VEGFC, STMN1, THSD7A, STOM

Column: 12943_2022_1597_MOESM10_ESM.xlsx-All_Clusters_GeneList-Fibroblasts
Genes (99): IFITM3, DCN, MFGE8, ZEB2, C1S, PDE5A, EPS8, CCDC80, FLNA, GUCY1A2, SPARC, SELENOM, SPARCL1, GUCY1A1, ABCC9, CCL2, JUN, FHL2, ADAMTS1, IGFBP7, RARRES2, CAV1, LTBP4, COL3A1, FHL1, SYNPO2, NBL1, TPM1, RGS5, TPM2, C11orf96, RGS16, NOTCH3, TAGLN, CCDC102B, LGALS1, EGR1, COL1A1, MT2A, IGFBP5, MYH11, FOS, NR2F2, TNS1, PDGFRB, EPB41L2, STEAP4, LGI4, CPE, IER5L, LHFPL6, NEXN, F10, IGFBP6, FXYD1, FILIP1L, CAMK2N1, EPAS1, HIGD1B, MAP1B, JUNB, GEM, TIMP3, COL6A2, MRGPRF, SOD3, HSPA1A, BGN, TINAGL1, HSPB6, COL14A1, RRAD, NR2F1, COL6A1, C1R, MGP, CRISPLD2, SERPING1, CEBPD, MYLK, ZFP36, TCEAL4, MYL9, SLC7A2, EBF1, ITGA1, PPP1R14A, COL1A2, AEBP1, HGF, GGT5, ACTA2, PALLD, LMOD1, CALD1, PMEPA1, MYC, SOCS3, ADIRF

Column: 12943_2022_1597_MOESM10_ESM.xlsx-All_Clusters_GeneList-Unnamed_17
Genes (99): IFITM3, MYLK, ISYNA1, COL5A3, EPS8, COL1A1, KCNJ8, THY1, EHD2, GJA4, COL5A2, ABCC9, MFGE8, COL6A3, PTMS, COX4I2, COL18A1, TNS1, TBX2, ITGB1, MYO1B, EPB41L2, PMEPA1, GUCY1A1, MAP1B, CALD1, CAMK2N1, ITGA1, NR2F2, CPE, PPP1R14A, ADIRF, IGFBP2, RBP1, HIGD1B, GJC1, MCAM, ACTA2, COXFA4L2, ADGRA2, IGFBP5, RGS5, COL6A2, TIMP3, LHFPL6, GAS6, PLAC9, CA4, SPARCL1, NR2F1, NID1, DCN, IGFBP6, TIMP1, ZEB2, CRISPLD2, IGFBP7, SYNPO2, GPX3, NOTCH3, SPARC, TPM2, COL6A1, DLC1, CCDC102B, COL3A1, COL4A2, GUCY1B1, NDRG2, STEAP4, COL1A2, GUCY1A2, TINAGL1, KANK2, PDGFRB, EPHX1, TAGLN, COL4A1, GGT5, COL14A1, RARRES2, LGALS1, SLIT3, JAG1, MYH11, NEURL1B, FRZB, PLXDC1, BGN, MYL9, EBF1, TPM1, MGP, PCOLCE, C11orf96, PTEN, FILIP1L, CCND1, EPAS1

Column: 12943_2022_1597_MOESM10_ESM.xlsx-All_Clusters_GeneList-Unnamed_18
Genes (100): PDGFRB, HIGD1B, KLHL23, CRISPLD2, RERGL, COL6A2, CDH6, HOPX, SOD3, TGFB1I1, TAGLN, TIMP3, COXFA4L2, PLN, GJA4, LTBP1, ARPC1A, TNS1, SYNPO2, TSC22D1, UBA2, NOTCH3, BGN, ACTA2, KLF2, DSTN, GPRC5C, EFHD1, CNN1, TBX2, CAV1, JAG1, COX7A1, IGFBP7, KANK2, ADIRF, CAVIN3, MAP1B, ZFHX3, C11orf96, MYL6, MT2A, RGS5, CRYAB, ADRA2A, HES4, COL18A1, LGI4, MYLK, COL14A1, WFDC1, MAP3K20, TPM1, ADAMTS1, PPP1R12A, CALD1, MGP, CPE, FXYD1, RHOB, TPM2, MCAM, CSRP2, NR2F2, PDGFA, IGFBP5, PCP4, CAVIN1, RCAN2, FILIP1, MSRB3, HSPB1, TINAGL1, PPP1R12B, COX4I2, RRAD, SPARCL1, LGALS1, SORBS2, FLNA, MYL9, SLIT3, PTP4A3, EPS8, PDE5A, SELENOM, CRIP1, MYH11, FRZB, NET1, RAMP1, GADD45B, DYM, MFGE8, LMOD1, LBH, PHLDA2, BCAM, MGST3, ISYNA1

Column: 12943_2022_1597_MOESM10_ESM.xlsx-All_Clusters_GeneList-Unnamed_19
Genes (98): ALDH1A3, NFIC, SCN7A, DNAJC1, CD81, EFEMP1, TCEAL4, MGP, NFIA, PLTP, RARRES2, PTN, LGALS1, BMP5, MATN2, LSAMP, PAGE4, CRISPLD2, GPM6B, DPT, F10, PTGDS, CALD1, PCOLCE2, MDK, APOD, SPOCK3, COL6A1, COL1A2, CFD, SSPN, FBLN1, TIMP3, TFPI, LRP1, COL14A1, NFIX, PLEKHA5, MYLK, IGFBP7, PODN, CCDC80, TPM2, COL1A1, AKAP12, EPHA3, FXYD1, OLFML3, NR2F1, PLPP3, FN1, HSPB6, MMP2, SOD3, GSN, MAP1B, DKK3, MFAP4, SELENOP, C1R, EMILIN1, FXYD6, TIMP1, IGF1, AR, CES1, C1S, TCF21, ALDH1A1, AEBP1, MMP23B, OGN, SPARCL1, IGFBP6, FBLN2, LTBP4, NELL2, CST3, SERPINF1, COL3A1, SPARC, PLAC9, COL6A2, ZBTB20, MXRA8, PCOLCE, NBL1, COL6A3, C7, SERPING1, DCN, FGF7, SMOC1, SYNE1, RND3, LUM, IGFBP5, LGALS3BP

Column: 12943_2022_1597_MOESM10_ESM.xlsx-All_Clusters_GeneList-Macrophages_Monocytes
Genes (98): CFD, TNFAIP2, STXBP2, CSTA, S100A12, NAMPT, SRGN, DUSP1, EVI2B, ATP2B1, FGR, IL1RN, S100A6, CD74, OLR1, PTGS2, FYB1, VCAN, NLRP3, CD55, SPI1, AP1S2, HLA-DRA, OAZ1, S100A9, FCN1, CXCL2, FGL2, CD14, NFKBIA, TYMP, PTPRE, JAML, CD300E, MPEG1, NFKBIZ, EMP3, HLA-DPA1, CST3, S100A10, PHACTR1, CARD16, CD83, LGALS2, TYROBP, TNFRSF1B, LYN, HLA-DPB1, SAT1, PSAP, LGALS1, SH3BGRL3, PLAUR, CCL3, CTSS, TKT, PPIF, CASP1, POU2F2, SOD2, FTL, PTPRC, CEBPB, VSIR, TSPO, BCL2A1, NCF2, MNDA, LAPTM5, ZEB2, AIF1, C1orf162, IER3, FCER1G, ACTB, CFP, LYZ, SERPINA1, CXCL8, LCP1, ITGB2, TMSB10, CLEC12A, RGS2, S100A8, COTL1, MS4A6A, CYBB, S100A4, IL1B, C5AR1, HLA-DRB1, FTH1, LST1, G0S2, LTA4H, EREG, PLEK

Column: 12943_2022_1597_MOESM10_ESM.xlsx-All_Clusters_GeneList-Unnamed_21
Genes (98): SLC11A1, CD44, TNFAIP2, IL1RN, CYBB, SH3BGRL3, PLEK, GPCPD1, CD55, GK, CSTA, CCL3, NCF1, TYROBP, TNFRSF1B, TKT, FCER1G, SERPINB1, OLR1, IL1B, COTL1, PTPRE, MXD1, EVI2B, G0S2, FCN1, SAMSN1, SERPINA1, IRAK3, CD93, PSAP, CXCL2, THBS1, BIRC3, TSPO, STXBP2, CD83, KDM6B, EHD1, LYZ, TYMP, PPP1R15B, SERPINB2, S100A6, MCL1, VCAN, CXCL3, PLAUR, FTH1, PDE4B, DMXL2, FTL, LCP1, CD300E, TNFAIP3, FPR1, MPEG1, SRGN, NFKBIZ, EREG, PTX3, NCF2, ATP2B1, ACSL1, SLC2A3, SAT1, NFE2L2, ZEB2, NFKBIA, AP1S2, MNDA, ARL5B, AIF1, SOD2, PNRC1, IER3, S100A8, PTGS2, CD14, C5AR1, NAMPT, NFKB1, S100A12, BCL2A1, AQP9, PPIF, BASP1, CTSS, PHACTR1, CSF3R, S100A9, S100A10, CXCL8, LST1, NLRP3, MAFB, S100A4, NR4A2

Column: 12943_2022_1597_MOESM10_ESM.xlsx-All_Clusters_GeneList-Unnamed_22
Genes (100): ZNF331, TNFAIP3, CAPG, RNASET2, SOD2, CXCR4, CST3, FCGR2A, LAPTM5, IGSF6, NPC2, GPR183, MS4A7, CCL3L1, SERPINA1, HLA-DQA1, VEGFA, INSIG1, CCL3, ATF3, PTGS2, RGS2, GADD45B, CHMP1B, FGL2, ALDH2, ALOX5AP, DUSP2, BCL2A1, TYMP, SPI1, HLA-DMA, CTSH, NR4A3, RGS10, HLA-DRA, FCER1A, LYZ, RASGEF1B, HLA-DPB1, ARL4C, CTSS, HLA-DQB1, COTL1, CPVL, OGFRL1, SGK1, C1QA, IFI30, CCL4L2, MS4A6A, NFKBIA, HLA-DPA1, CD74, CD86, CYBA, REL, C1QC, CD83, FCER1G, CLEC7A, LITAF, YWHAH, COXFA4L3, ITGB2, CCL4, PLD4, SERPINB9, CTSB, NR4A2, KLF4, CXCL8, TYROBP, LST1, RGS1, PLXDC2, OLR1, PHACTR1, AIF1, CTSZ, HLA-DRB1, SRGN, KLF6, PLAUR, C1QB, FTH1, PLEK, HLA-DRB5, GRN, HLA-DMB, CSF2RA, MNDA, IL1B, PPP1R15A, SAT1, HLA-DQA2, NAMPT, IER3, FTL, LIMS1

Column: 12943_2022_1597_MOESM10_ESM.xlsx-All_Clusters_GeneList-Unnamed_23
Genes (100): HLA-DRB5, CIITA, F13A1, PSAP, ITPR2, CD74, CTSS, FRMD4A, CCL8, LTC4S, GPR34, IGF1, FCGR2A, SLC1A3, FGL2, SGK1, RNASE1, CST3, TYROBP, MRC1, CD68, CYTH4, CCL3, MFSD1, CTSB, SAMHD1, AIF1, HLA-DQA1, GPR155, HLA-DQB1, CEBPD, MAF, HCLS1, MSR1, IER3, C3, LYVE1, ARHGAP24, MARCKS, HLA-DRB1, CD14, STAB1, SLC40A1, HSPA1B, ZNF117, LPAR6, SLC8A1, MS4A7, CD84, NAIP, QKI, CXCL12, MEF2A, KCTD12, C1QB, CD163, P2RY13, SLCO2B1, APOE, MS4A4A, C1QC, DAB2, MAFB, IL10RA, FOLR2, MEF2C, HLA-DRA, WSB1, HLA-DPA1, SELENOP, NCKAP1L, PTAFR, HLA-DMA, GLUL, C1QA, C3AR1, CLEC7A, CSF1R, SAT1, ATM, C5AR1, LAIR1, MS4A6A, MPEG1, TGFBI, ADAM28, FRMD4B, FCGRT, CYBB, SLC9A9, SLC4A7, BTG2, LGMN, HLA-DPB1, FCER1G, ZEB2, HLA-DMB, ZFP36L1, ADAP2, CCL2

Column: 12943_2022_1597_MOESM10_ESM.xlsx-All_Clusters_GeneList-Unnamed_24
Genes (100): RPS13, VASP, UCP2, ATP5F1E, OGFRL1, TYMP, AIF1, IGSF6, PLAC8, TYROBP, RGS2, PLEKHO1, LY86, HLA-DQA2, CD1E, HERPUD1, LST1, TLR10, RPL37, ACTB, IL1B, LCP1, CLEC10A, CCL4L2, C1orf162, LITAF, YWHAH, GLIPR1, ENTPD1, FCER1G, CD207, CD74, ARL4C, RPL4, HLA-DPA1, RUNX3, RNASET2, CTSH, FCER1A, LSP1, COTL1, BCL2A1, MNDA, JAML, PLAUR, SAT1, RNASE6, HLA-DRB1, RPS29, PPA1, SRGN, HLA-DPB1, CD83, CSF2RA, PSTPIP2, GPR183, HLA-DQB2, RGS1, DAPP1, TMSB10, HLA-DQA1, HLA-DRA, EEF1B2, RPS24, P2RY13, BASP1, RPS11, HIC1, HLA-DRB5, MS4A6A, RPS23, PKIB, FGL2, SPI1, CIITA, RGS10, RPS3A, CPVL, CYBA, FTH1, CD1C, MRC1, PAK1, IL18, NAP1L1, RPL36A, IFI30, RPL26, TMSB4X, PLD4, ARPC3, LYZ, CST3, HLA-DQB1, SAMHD1, CXCL8, HLA-DMB, HLA-DMA, PHACTR1, UBA52

Column: 12943_2022_1597_MOESM10_ESM.xlsx-All_Clusters_GeneList-Unnamed_25
Genes (100): HLA-DPA1, RGS10, MNDA, CAPG, CXCR4, HLA-DQB1, PLD4, PPT1, FTL, HLA-DRB5, CTSS, CSF1R, LY86, CSF2RA, CX3CR1, CALHM6, PLXDC2, OGFRL1, HERPUD1, YWHAH, CD68, SORL1, RNASE6, BHLHE41, RGS2, GPR34, CYBA, LYZ, C1QC, HSPA1A, SAMHD1, IFI30, CD74, RGS1, OTULINL, CEBPD, IFNGR1, CD14, PHACTR1, HLA-DPB1, IL18, CTSH, ITM2B, P2RY13, CIITA, KCTD12, FCGR3A, HLA-DMB, HLA-DMA, FCER1A, C1QB, MAFB, ITGB2, APOE, C1QA, RNASET2, TYROBP, HLA-DQA2, C3AR1, HLA-DRB1, HLA-DQA1, CYBB, SGK1, ADAM28, APOC1, SLC4A7, SLCO2B1, CTSZ, SLC8A1, HLA-DRA, FGL2, C3, GRN, SAT1, MS4A7, MSR1, PSAP, AIF1, LST1, TBXAS1, HAVCR2, HLA-DOA, CST3, TREM2, MARCKS, MS4A6A, ADAP2, LILRB4, IGSF6, FCER1G, CTSB, CXCL16, AXL, HSPA1B, CLEC7A, FCGR2A, SPI1, MEF2A, NPC2, CPVL

Column: 12943_2022_1597_MOESM10_ESM.xlsx-All_Clusters_GeneList-Unnamed_26
Genes (100): SOD2, APOE, BCL2A1, ANXA2, CTSD, S100A9, CXCL2, TYROBP, PSAP, HLA-DRB1, IER3, NPL, GRN, HLA-DPA1, NFKBIA, G0S2, EREG, HLA-DPB1, NPC2, C1QC, YBX1, SDCBP, CTSL, DAB2, GPNMB, MT1G, FTH1, MT1B, TYMP, GSTO1, NPY, CTSB, CCL4, HLA-DRA, SDS, GPX4, CAPG, STAT1, CCL18, CCL4L2, CD83, BRI3, LGALS1, FTL, CCL3, HMOX1, CREG1, CCL3L1, CD68, TXN, LAPTM5, COXFA4L3, LYZ, FABP5, OLR1, FNIP2, CTSS, ENO1, PLIN2, PRDX1, HIF1A, PLA2G7, CTSZ, MT1A, MT2A, IL1B, C1QA, ATP6V1F, GLUL, CXCL3, NUPR1, TFRC, MT1H, ASAH1, CXCL8, CYBB, MT1M, LGALS3, S100A11, MT1X, FCER1G, C1QB, ABCA1, TNF, SPP1, CD63, PDE4DIP, SNX10, APOC1, CSTB, MSR1, MT1E, GM2A, MT1F, CFD, LIPA, MPP1, SGK1, ACP5, CYP27A1

Column: 12943_2022_1597_MOESM10_ESM.xlsx-All_Clusters_GeneList-Unnamed_27
Genes (100): DDIT4, S100A4, HPGDS, CD82, BMP2K, UBB, BIRC3, SOCS1, LIF, CREM, CKLF, NFKBIZ, SRGN, MS4A2, ALOX5, NR4A2, CD63, MAOB, RAB27B, BTG2, PRDX1, BHLHE40, PTGS2, FOSL2, HPGD, ARL5B, SLC2A3, FTH1, SLC18A2, STMN1, FXYD5, LAPTM4A, LTC4S, RAC2, GADD45B, RGS1, RGS13, CPA3, KDM6B, ACSL4, CD83, SAMSN1, VWA5A, CLIC1, HDC, FOXP1, ARHGDIB, CAPG, IL33R, GRAP2, VEGFA, CALB2, FCER1G, PPP1R15A, ALOX5AP, LMNA, CLU, CD9, NR4A3, MSRA, BTK, GATA2, FOSB, NR4A1, ZNF331, TPSAB1, BACE2, NFKBID, ANXA1, CD69, MLPH, SGK1, NFKBIA, LMO4, ARHGAP18, KIT, ANKRD28, SQSTM1, PTGS1, IDS, ATP6V0A2, TPSB2, GCSAML, RPL36AL, SLC45A3, CTNNBL1, CD44, ARHGEF6, RHEX, EMP3, GPR65, CTSD, CD37, RHOBTB3, GLUL, MYADM, GALC, SELENOK, JUND, VIM

Column: 12943_2022_1597_MOESM10_ESM.xlsx-M1_vs_M2_GeneList-Macrophage_M1
Genes (99): CTSH, DUSP4, PLAU, AKAP13, ZFP36, ID2, IL4I1, HBEGF, SDS, ZNF331, HSPA8, DUSP2, PEA15, CAPG, CCL4, TUBA1A, GNA13, FCGR2B, IRF8, IER3, PRMT9, PDIA3, IFI30, RASGEF1B, RGCC, HSP90AB1, CALR, NR4A3, SKIL, INSIG1, CTSZ, CSTB, IER2, HNRNPM, LMNA, YBX1, PRDX1, CFL1, ALCAM, ATF5, CDKN1A, PRDM1, GPR183, TNF, BCL2, CKLF, S100A11, HSPA5, RALA, ENO1, HIF1A, ATP6V1F, JUNB, KLF4, CD86, VEGFA, PTGER4, PPP1R15A, GLS, ZFAND5, COXFA4L3, PHACTR1, CD83, CD40, MALT1, DBI, AREG, CREM, TAGAP, NPM1, GPX4, FABP5, EIF4E, ARL4C, BHLHE40, CCL3, RPLP0, CXCR4, SGK1, EZR, ETV3, ALOX5AP, GADD45B, HSP90B1, LITAF, ATF3, SERPINB9, PPIA, CCL4L2, NFKBID, HSPD1, REL, TUBA1B, CCL3L1, MAFF, GSN, ALDH2, LDHA, CD9

Column: 12943_2022_1597_MOESM10_ESM.xlsx-M1_vs_M2_GeneList-Macrophage_M2
Genes (99): ZFP36L1, PLD3, CEBPD, RNASE1, CCL8, ARHGAP18, PLXND1, MAMDC2, ITPR2, FCGRT, MS4A4A, LTC4S, RHOB, LYVE1, C1QC, MERTK, MSR1, NRP2, MEF2A, FCGR2A, ADAP2, ATM, IGF1, FCHO2, HSPA1B, TCF4, CSF1R, ARHGAP21, MAF, SPRED1, ZRANB2, ITSN1, CD14, CITED2, SNX6, LPAR6, C3AR1, F13A1, PARP14, SLC1A3, GAS6, ERV3-1, SON, MEF2C, PNISR, SRGAP2, CD84, FRMD4B, ANKRD12, STAB1, MAN1A1, WWP1, BTG2, LRP1, APOE, LUC7L3, NRP1, SLCO2B1, CCL2, C1QA, MTSS1, MS4A6A, SLC40A1, GPR155, AKAP9, SRGAP1, SESN1, MKNK1, MRC1, ZFHX3, FOS, ARHGAP24, DAB2, CXCL12, SLC9A9, GOLGA4, LGMN, NKTR, SLC4A7, PLXDC1, DST, FOLR2, FRMD4A, C1QB, ARGLU1, MS4A7, A2M, SELENOP, MACF1, IL10RA, N4BP2L2, GPR34, DDX17, CLEC7A, WLS, CTSB, ZNF117, CD163, NAIP
